Paper: PMC11069295
Source: Rummagene, which extracts columns of genes from supplementary tables. Genes are given as human symbols even where the study used another organism, and not in the table's order.

Column: 12935_2024_Article_3337.nxml-Table_1-Gene
Genes (8): SLC28A1, SLC29A3, UMPS, SLC28A2, DHODH, SLC29A2, SLC29A1, SLC28A3
